Paper: PMC9329778
Gene lists read by software from the paper's tables and supplementary files (Rummagene). Names were converted to human gene symbols, whatever the organism studied; row order is not kept.

Column: DataSheet_2.csv--genename
Caption: Click here for additional data file
Genes (722): SETD1A, NF2, RFC2, ZNF341, PSRC1, ACTB, POLE, NRGN, NELFB, RFC5, DDIAS, GRWD1, S1PR5, FABP5, GLO1, TUBG1, IFITM1, HMGB3, TIPIN, BUB1, PPIH, SLC52A2, MCM3, STIP1, DDX39A, CDC20, SYNGR4, DDX23, PCYOX1L, TCF7L1, FEN1, IMPDH1, HAT1, RBM8A, LYSMD4, POLH, MFSD1, PTMA, SRM, UBE2N, CBX6, PLEKHF1, HOXA13, RAB5IF, CBFB, RBM15, DAXX, HERC5, MICALL1, CEP55, TIMM17A, ZNF628, PLBD1, BLM, HS6ST1, DYSF, SLC25A39, CPAP, FJX1, CDK2AP1, ALPP, NT5DC2, TMEM97, TFF1, IFI6, KCNMB4, TXNDC17, RPS6KA1, SAMD1, APOA2, MANEAL, IFITM3, P2RX5, LMNB1, TAF5, GLIPR2, ITGAE, SLC39A11, HELLS, NOL6, MORN2, THOC3, GYS1, FADD, PSMA4, ENTR1, CYP24A1, JTB, ARMC6, DPH2, PRPF31, POLE2, SLC2A6, LRR1, ALPL, NEIL2, NOP16, RASSF5, DYNLL1, RPL26, CCDC86, GLRX5, FAM111B, CFAP184, ANAPC2, OAS3, HSPH1, UBE2T, SERTAD3, POLR3K, CDKN2C, CENPB, CREG2, BRMS1, CCT4, GAR1, PTAFR, CKS2, TFDP1, DTYMK, PCNA, DOK3, CORO1A, RNPS1, EIF4G1, TTI1, IFI27, TP73, HSPBP1, SHCBP1, DNAJA1, MSX1, CBR1, ATOX1, TCP1, EXO1, SNRPG, PIN4, ZDHHC14, WDR62, TRIP13, SUV39H1, ZNF488, MCM4, CDKN1A, MCUB, CENPO, DUSP7, GLA, HSPE1, SNRPF, PSMB2, BIRC5, MOB3A, TNFSF12, BAX, APOO, PHLDA3, POLR2L, PACSIN3, GATA2, CCDC167, CLDN6, ORC1, RNASEH2C, KTI12, PTDSS1, MFSD2A, THOP1, NLRP11, NDUFAF8, CAVIN1, SAP30, SLC61A1, CDC25A, HECTD3, SUMO3, ZFYVE21, MAP6D1, SBSPON, CTSE, HNRNPM, RRM2, CENPW, DISP2, RAD51, RPL36AL, SERINC2, SLC27A3, ARPC4, SCARA3, SURF6, ZNHIT2, PDCD5, SUFU, APOE, GPS2, GINS4, RBX1, ARID5A, POP7, PRADC1, PAQR4, RRP1, CCL5, TRMT2A, CCDC137, C1orf159, SPATA33, PRPF4, SPINK4, IRX5, ATF7IP2, SRRT, COA3, EBNA1BP2, AURKA, COPS9, GMNN, RGS9, GINS3, CDC45, MCM7, SF3B4, DPP9, CISD2, PSMA2, CHI3L1, FBXO33, MKI67, FAAP24, MPP2, PSMD6, NDUFAF1, PNO1, FZD1, URB2, PSMD3, PANK1, DNAJB1, TMEM177, TUSC2, TUBB6, SLIRP, LRRC59, NRTN, RAD54L, CENPA, SLC39A3, CDCA5, GRIN2C, MELK, DHRS7B, EXOSC3, SPAG5, ESCO2, MAPKAP1, PDF, FOXC1, RRAGD, POLE3, TUBA1C, LY6D, BOP1, IKBIP, UNG, DEGS1, MAP3K3, MALSU1, CTPS1, FKBP4, COA6, TMA7, COMMD4, NKX3-1, SPC25, CPNE2, TEDC2, NOP56, CDKN3, ENDOG, FAM151A, ATP6V0D1, E2F1, GPATCH4, MRPS28, MYCBP, SLC8B1, CPA4, MFAP1, ZBTB7C, TFF2, TOMM40, TMEM70, ZNF101, AGK, POLR2F, EI24, OXTR, CRLS1, ASB6, CENPI, ATRIP, SLC27A4, NOC2L, EIF3B, TRAF2, MAP1A, NUP93, MCM10, ZMYND19, POLR1G, PRDM10, SLBP, PCLAF, FAM89A, BRIX1, ALYREF, ZNF668, POLE4, TMEM201, SLC19A1, POLDIP2, RPS10, AGO2, LYAR, EMC8, SDF2L1, EXOSC9, SPACA6, MRPL12, REEP6, SPC24, MRPS12, SNRPB, CXCL16, TRIM22, SLC35A4, TIMM21, CCND1, FTSJ3, FADS2, FBXL19, CCM2, DNTTIP2, LETM1, SETD3, MTFR2, MRPL41, TOR3A, KCNN4, CNPY4, ARHGEF19, BCL2L12, NMU, AURKB, NUDT16L1, PRIM2, GEMIN4, MSRB1, LSM6, HPCAL4, NME1, KLHL18, LAMP1, EML3, DBF4B, PCSK7, EGFL7, NUDT1, UBE2S, STMN3, PPFIA3, MRPS26, CCNE1, GABRD, PPM1D, TOP3B, PGAM1, IFI44, PI16, COL5A1, AURKAIP1, DIAPH3, TRMT10C, RAD51C, GAL, U2AF1, COA4, VTN, ALDH1A3, IFT25, HCFC1, TONSL, CDCA4, TICRR, FANCA, GTF2E2, DIO3, KIFC1, EGLN3, RPL35, RBSN, ABCG4, PCYT2, NHP2, MRM2, MIS18A, TUBB4B, LAMA3, PKMYT1, TYMS, SMPD4, GEM, ELK1, TPX2, POMGNT2, TRIAP1, MRPL50, TFRC, MRPL14, SLX9, AQP3, CHCHD1, SEZ6L2, TIGAR, DHCR24, SESN1, NCLN, FABP1, COPRS, CHAF1A, SNRPE, SSNA1, IRAK1, EPOP, WRAP53, UQCC5, NCAPH2, ATP5ME, FBXO5, SIGMAR1, WDR5, ATG16L1, PLAC8, SRSF2, PHRF1, DSCC1, KIF18B, KLK6, YARS2, TEDC1, CCDC34, GINS2, PGF, MICB, C9orf40, PLSCR1, NUP50, ASPHD1, ZGPAT, SKA2, NCAPG, SLCO3A1, UHRF1, WDR4, POLA2, CLSPN, CDK2, PGP, DOLK, CCNF, TBC1D10A, APOL1, FBXO6, RNF26, CACTIN, TNFSF9, SCARA5, HPDL, DIPK1A, TUBB2A, IFIT1, CYB561D2, CBR3, PAXX, C19orf47, SEMA4D, CHERP, ZNF385A, BOLA3, SNRPA1, GPN3, PHF13, RECQL4, MRPL20, EIF5A, INPP5D, PRR9, CHTF18, MED27, ZDHHC12, FASTKD5, ECE2, TSN, BTG3, CHRNA5, TCF19, SNAP29, TRIM28, CDC6, CRELD2, PASK, NAGPA, WFS1, GPRIN1, PYM1, TRAIP, AFG2A, MCM5, PRXL2A, JPT1, ITPKA, TIMM8B, LMNB2, CCNB1, PIF1, NCAPH, AP1M2, CHORDC1, FKBP5, ENOPH1, SNRNP70, SKA3, ALG1, LSM3, EN2, HSP90AA1, SAPCD2, FASTKD3, ANLN, PHOSPHO1, EHD1, HNRNPAB, RRP7A, PPIF, MRPL18, SGO1, PSME3, IFFO2, C21orf58, WDR77, MANF, SNRPD3, UMPS, TARDBP, U2AF2, IGFBP6, BASP1, SACK1D, TIMM22, KCNH2, SMTN, SLF1, NHERF1, IFT54, S100A4, UBAC1, GPC1, KCNC3, SKP2, NSDHL, TEX30, HRAS, SRSF1, NOL12, AHSA1, CYB561A3, CTXN1, ACSS1, TELO2, HASPIN, WBP11, CDX1, SMARCA4, SCARB2, SRSF3, INCENP, SREK1IP1, KPNA1, OIP5, SSB, HSPA8, ATP5MC3, EXOSC4, DAPK3, GINS1, TMEM109, NDUFAF2, EBP, VDAC3, TACC3, AP1M1, BMP4, MSMO1, RANBP1, KCNC4, GTSE1, RFC3, GNB1L, IL17RB, CKS1B, TUBA4A, RNF8, PLK1, FFAR4, LAGE3, TTC1, TNFRSF1B, DCTPP1, FRG1, UBR7, CD163L1, RPP25, TUBA1B, MCM2, DLGAP5, FOXM1, NTMT1, CCDC102A, RDM1, MPHOSPH6, SIVA1, NDUFB3, HDGF, OAS1, RPS27L, UBE2L6, PA2G4, AMD1, CACYBP, POP5, CD44, CPTP, CLN6, CHAC2, KPNA2, LRRC45, PSMB8, NES, SLC25A11, RPL22L1, ORAI1, TIMP3, ERCC6L, SRRM3, DTL, LYNX1, LZTS1, CDCA2, DNAJB5, SUPT4H1, MYBL2, SNRNP25, ANAPC15, ARHGDIA, MCM6, TEAD2, SAC3D1, TENT5B, CHMP1A, SLC6A12, ZNF576, DYNC2I2, BAG3, KREMEN2, LRRC20, LGALS3BP, VRK1, RMI2, GAS1, TNFAIP2, LRFN1, SELENOM, TMEM250, ADAT3, SLC25A10, RPL38, HMGB1, LAD1, DEPDC1B, MAD2L1, CCT7, NUDC, SGO2, MED31, ORC6, EXOSC2, SHQ1, ATP5MC1, TK1, BYSL, PYCR3, RUSC1, LTV1, PCGF6, RPUSD1, DPF1, AGFG2, CHAF1B, C9orf78, ADISSP, MRTO4, CDCA3, POMP, REG4, SRSF7, PPP1R14B, PARPBP, TBX3, GPAA1, ASF1B

Column: DataSheet_3.csv--genename
Caption: Click here for additional data file
Genes (442): SLC2A14, MAP2K6, CXCL2, DUSP8, PRKAB1, OSBPL8, ACSL6, TDRD6, CCN1, NT5E, NRIP1, KLRC4-KLRK1, NEDD9, TMEM125, LRP2BP, RETREG1, ADAMTS17, LRRC66, TNFSF15, AARS1, GASK1B, PMEL, SULT1B1, NHSL1, WDR88, TEP1, NPAS1, ALG13, ARFGEF3, GPRASP1, SYBU, DSG2, ENTPD5, CAPN8, XPOT, CFAP58, HOXB9, ZNF608, ZNF425, ABCC2, RORA, CFAP418, TTLL1, KLF10, SLC34A3, MUC20, IFRD1, TSC22D3, NAP1L5, EIF4E3, SLC4A8, DPEP1, LRRC31, FAM167A, FAM120C, SLC39A5, DEGS2, MTHFD2, PNPLA1, PIP5KL1, NFATC4, MBNL2, EML1, NR2F1, BHLHA15, BMPR1B, KISS1, ZNF827, SLC7A5, IL1A, KLF3, TUBE1, H1-0, C9orf152, SYTL3, DDIT3, CFAP97, HKDC1, TMEM143, DNAH1, HBEGF, TNC, NR1D2, MROH7, ALPK1, NCR3LG1, SH3YL1, FRY, CYP39A1, PRSS27, SMIM24, C1QTNF6, PLIN5, ZNF699, EPHX2, ZNF75A, GK5, TBC1D10C, ZC3H12C, MET, TTC34, ASAP2, SAMD9L, ADM2, CDKL1, CBX4, EIF1, THSD4, AREG, AASS, DDIT4, PYROXD1, TTLL6, ZNF711, ATF3, PRSS1, AKNA, TCP11L2, ADGRF4, TMEM144, HEATR5B, DNASE1L2, MYO5B, ZBTB21, BCL11A, YARS1, PRR15L, CCT6B, PYGB, LCA5L, ZBTB37, SEMA3A, TTLL3, INTS6L, SEMA3C, KLRC2, FAM221A, ENPP5, ABCB4, NTSR1, LRRC9, BCL2L14, ABCC3, CCDC110, ZDHHC21, SLC22A15, MAST4, OGT, PBLD, KCNV1, LPXN, A1CF, ATF4, USP25, LRIG1, PIWIL2, ISX, PCK2, ZNF33B, NPHS1, IL20RB, LURAP1L, PJVK, NEK3, USP53, CCNB1IP1, PSD, RBCK1, ARG2, FUT1, ERMAP, ERMP1, VPS13C, ZNF253, ZNF572, CDH11, DNAH6, PIGM, TCF4, SNED1, MYH7B, CLMN, CYP3A5, GARNL3, INSL3, CARS1, FAM227B, BCLAF3, ICA1, ACE, BLTP1, MTTP, CYP20A1, VWA7, NR4A2, BEST1, ZNF19, SYNE1, GPT2, SPTBN2, PABPC1L, TRPC1, KRABD4, VEGFA, ZNF117, DNHD1, PCNX2, PLSCR4, CCN2, CD22, AMT, ERN1, ZNF397, CCDC68, ULBP1, CAP2, ANO1, LAT2, LETM2, ADH6, SNCAIP, MAOA, ZBED3, GTPBP2, MPPE1, AKAP3, TRIM66, NLRP6, ZSCAN30, CXCL8, SHANK2, NEDD4, VEPH1, BHLHE41, UTRN, RDH5, TEX19, ANXA1, CACNA1H, ANKRD37, NOSTRIN, ZNF841, ARSD, SERPINB8, ZNF169, DNAJC18, IL32, PIWIL4, TXNIP, DMGDH, SNTB1, REPS2, CHAC1, POLI, TUBAL3, DZIP3, NABP1, CLDN7, KPNA5, UFL1, STAC2, CARF, STKLD1, FNDC3A, AGT, SYDE2, IRAK2, ZNF449, TNFRSF19, CCNB3, AZGP1, ISG20, BLTP3A, HLF, KIF12, SLC38A1, CHMP1B, PARD3B, SLC7A2, CLIC5, HSPA13, PPEF1, ARMH1, ATXN1, CCPG1, SLC38A2, ZFP69B, FLNB, ZNF566, SACK1E, SUSD2, XDH, PDE11A, HACE1, NFAT5, SLC44A5, MEF2C, SORL1, L3HYPDH, KLHL4, ISL2, IFFO1, SLC6A20, TNKS, TNFRSF10B, MC1R, C6orf141, PRSS16, FXYD4, NAV3, PRKG2, LGALS2, GLDN, NUPR1, ATP8A1, GRIP2, LNX1, MOGAT3, LRATD2, SLC1A4, IDUA, ERV3-1, IFITM10, WDR31, ASIC4, TMEM52B, GPC2, RCAN2, TMC4, HOMER2, CLEC2D, DCBLD1, TRPM6, PDGFRB, MYCBPAP, ARHGEF28, LAMA2, GK, PBX1, ENPEP, LRRC75A, NBEAL1, DMXL2, CDHR2, MYO15B, SLC7A11, GRB10, AJUBA, LMO4, CEBPG, KIF21B, SLC7A1, SH3D19, ZSCAN12, PLEKHG1, DOP1A, PER2, WNT2B, ANKRD24, MMP24, RGS16, PLA2G4C, JMY, WDR72, SLC44A3, APPL1, ARHGAP4, TRIM67, TBC1D19, HOXB3, ZNF25, OSBPL1A, CAMK2N1, CDNF, MCTP1, CLDN3, MBLAC2, INHBE, MYO7B, SLC16A8, PKD1, IARS1, SLC25A27, MEP1A, BCAN, NCOA7, RSL24D1, KLHL31, GFPT1, ASNS, CLIC4, HAPLN3, NR5A2, CREB5, FMO5, PSAT1, ZBED6, SLC25A36, ARSG, IDNK, SYTL5, TOX3, SELENOP, CATSPER2, TNNT2, F7, KCNH8, CUEDC1, SESN2, SLC23A1, PPP1R15A, ZNF385C, PTPN21, JDP2, TRIB3, GPCPD1, MOCOS, MYO1A, TMEM267, PLD1, KLRC4, GPR63, FGF19, CSAD, HIVEP2, CATSPERG, ACSL1, WAS, S100P, CRIPTO, GOLT1A, C9orf72, ETS2, PPP1R1C, ARHGEF37, ANXA13, CRTC1, IRS2, IKZF4, PHGDH, ARID5B, RNF125
